Paper: PMC6435551
Source: Rummagene, which extracts columns of genes from supplementary tables. Genes are given as human symbols even where the study used another organism, and not in the table's order.

Column: bsr20181436_Supp1.xlsx-Sheet1-Common_targets_of_miR-374b-5p_and_miR-454-3p
Genes (17): CPEB4 GADD45A INHBB JARID2 KLF3 LDLRAD4 PELI1 PTEN QKI RELCH RNF38 SOX4 TET3 TNRC6A ZCCHC14 ZEB2 ZFP91
